Gene lists read by software from the paper's tables and supplementary files (Rummagene). Names were converted to human gene symbols, whatever the organism studied; row order is not kept.

Genes (5): COL18A1 ESR2 PGR SMAD3 TGFB1
Column: ijms-24-06087.nxml--Upstream_Regulator
Caption: and ESR2 are predicted to be activated while COL18A1 is predicted to be inhibited (**Table 3**)  Upstream regulator analysis of the 618 mRNAs that were differentially expressed (corrected p < 0.01) between POP and non-POP tissues in 12 POP patients (see Materials and Methods). The 5 upstream regulators that are present in the POP landscape are listed with a z-score ≥ 2.00 or ≤ −2.00, indicating that they are predicted to be activated or inhibited, respectively. For each regulator, the p-value—referring to how enriched the targets of each upstream regulator are in the differentially expressed mRNAs—and the number of target genes are also listedTGFB1SMAD3PGRESR2COL18A1

Paper: PMC10094264
